Source: Rummagene, which extracts columns of genes from supplementary tables. Genes are given as human symbols even where the study used another organism, and not in the table's order.

Genes (22): BCL2L1, CASP1, CASP8, ENGASE, EPHX2, GRM5, HSP90AA1, ITGAL, ITGB1, KDR, LDHA, MMP2, NEU2, NEU3, NEU4, NOS3, PIM1, PRKCA, PRKCD, PTPN2, RPS6KA3, SERPINE1
Column: 4229945.f1.docx-0-Targets
Caption: Figure S1: Chemical structures of 16 compounds in QZC. Table S1: The targets corresponding to the top 30 pathways. Table S2: The content of 16 compounds in 28 batches of QZCs  Click here for additional data file

Genes (22): ADORA1, CCNE1, CCNE2, CD38, CDC25B, CHUK, CREBBP, HDAC2, HTR2B, IGF1R, JAK3, MAP2K1, MAPK10, PIK3CA, PLA2G2A, PRKACA, PRKCE, TRPV1, TUBB1, TYK2, XPO1, ZAP70
Column: 4229945.f1.docx-0-Targets_1

Genes (22): AKT1, BDKRB2, CAPN2, CCND3, CTSK, DRD1, FLT1, FLT3, GSK3B, HDAC1, JAK1, JAK2, MAPK14, PDGFRA, PGK1, PTGS1, PTK2B, ROCK2, RPS6KB1, SRC, SYK, TLR9
Column: 4229945.f1.docx-0-Targets_2

Genes (22): AKR1C3, ALOX12, CAMK2D, CASP3, CASP7, CSF1R, FUCA1, GRM1, HK1, HK2, HMOX1, HRAS, HTR2C, MAPK1, MAPK9, MAPKAPK2, MGLL, PRKCB, PRKCG, RORC, RPS6KA1, TBXAS1
Column: 4229945.f1.docx-0-Targets_3

Genes (21): ABL1, ALOX5, BTK, CDK2, CTSL, F2, IKBKB, IRAK4, JUN, MAPK8, MDM2, MET, NOS2, PDGFRB, PDPK1, PIK3CB, PIK3CG, PPP1CC, ROCK1, STAT3, TRPA1
Column: 4229945.f1.docx-0-Targets_4

Genes (16): PSMD1, RPS13, RPS15, RPS16, RPS17, RPS18, RPS19, RPS20, RPS21, RPS23, RPS24, RPS25, RPS26, RPS27, RPS28, RPS5
Column: 4229945.f1.docx-1-Compounds_Batches

Paper: PMC9259231
